Paper: PMC5056818
Gene lists read by software from the paper's tables and supplementary files (Rummagene). Names were converted to human gene symbols, whatever the organism studied; row order is not kept.

Column: v1.xml-Table_1-Gene
Genes (5): CD36, FABP4, FASN, LIPE, PLIN2
